Source: Rummagene, which extracts columns of genes from supplementary tables. Genes are given as human symbols even where the study used another organism, and not in the table's order.

Genes (35): ALOX12B, ANKRD11, ARID1A, ATRX, CARD11, CDH1, CDKN2C, DAXX, EP300, ERBB3, ERCC5, H3C8, HGF, HLA-A, HLA-B, IGF1R, IRS2, KDM5A, KMT2D, MEN1, MGA, MTOR, PGR, PIK3R1, PPP2R1A, PREX2, PTEN, RTEL1, SETD2, SPEN, STAG2, TMPRSS2, TP53, TSC1, TSC2
Column: 41698_2025_1210_MOESM1_ESM.pdf-1-Unnamed_2

Genes (29): ALOX12B, ANKRD11, ARID1A, ATRX, CARD11, CDH1, CDKN2C, DAXX, EP300, ERBB3, ERCC5, H3C8, HGF, HLA-A, HLA-B, IGF1R, MEN1, MGA, MTOR, PIK3R1, PREX2, PTEN, SETD2, SPEN, STAG2, TMPRSS2, TP53, TSC1, TSC2
Column: 41698_2025_1210_MOESM1_ESM.pdf-2-MEN1

Genes (50): AMER1, ARID2, ATRX, BAP1, CARM1, CD79B, CDH1, CDKN1A, CSF1R, DAXX, ELF3, EPHA5, EPHA7, EPHB1, FLT1, FLT4, GATA3, GNAS, HNF1A, IKZF1, IRS2, JAK2, KDM5C, KEAP1, KMT2A, KMT2B, KMT2C, MAPK3, MEN1, NOTCH3, NOTCH4, NSD3, PAX5, PIK3C2G, PIK3CG, PLK2, PPP4R2, PTEN, PTPRS, RET, SETD2, SH2B3, SPEN, SPRED1, STAT5B, TET2, TP53, VHL, XPO1, ZFHX3
Column: 41698_2025_1210_MOESM1_ESM.pdf-4-Symbol

Genes (34): BCL2L1, CBL, COP1, DAXX, EPAS1, IKZF1, INPP4B, IRS1, JAK3, KMT2C, KMT2D, KRAS, MED12, MEN1, MRE11, NSD2, NTRK2, PIK3CG, PLK2, PRDM1, PRKAR1A, PTPRD, RASA1, RB1, SESN3, SETD2, SMAD2, SMAD4, STAG2, TERT, TP53, TSC1, TSC2, VHL
Column: 41698_2025_1210_MOESM1_ESM.pdf-5-Symbol

Genes (47): AR, ARID1A, ARID2, ATM, ATR, AURKA, BAP1, BCL2, BCL6, BRD4, BTK, CARM1, CREBBP, CTNNB1, DAXX, DNMT3B, ERBB4, FGFR2, GATA2, GNAQ, H3C11, IRS2, KDM6A, MALT1, MEN1, MET, MGA, MSH3, MTOR, NKX2-1, NOTCH1, NRAS, NSD2, PLK2, PTEN, PTPRT, RB1, RET, RNF43, RRAGC, SETD2, SMAD4, SMO, TEK, TGFBR2, TP53, TSC2
Column: 41698_2025_1210_MOESM1_ESM.pdf-6-Symbol

Genes (62): APC, ARID1A, ARID1B, ARID5B, ASXL2, ATRX, BCL6, CSF1R, CSF3R, DAXX, DDR2, DNMT3A, EGFR, EPHA5, ERBB4, ERCC3, ERRFI1, FGFR1, FH, FYN, H3-3A, IKBKE, INHA, JAK1, JUN, KDR, KIT, KMT2C, LATS1, MCL1, MDC1, MEN1, MET, MLH1, MSH2, MSH6, MTOR, MYCN, MYD88, NOTCH4, NRAS, NSD1, PIK3CD, PIK3R3, PNRC1, PRKAR1A, RAD21, RAD50, RARA, RICTOR, RYBP, SETD2, SOX17, SPEN, TERT, TET2, TNFAIP3, TP63, TSC1, TSC2, VTCN1, XPO1
Column: 41698_2025_1210_MOESM1_ESM.pdf-7-Symbol

Genes (60): ABL1, ANKRD11, ARID2, ARID5B, ATM, AXIN1, AXIN2, BLM, BRCA2, BRD4, CBL, CD276, CDK12, CREBBP, CTCF, DNMT1, DOT1L, EED, ERBB2, FGFR2, FOXA1, FOXO1, GNAQ, GRIN2A, HNF1A, IGF1R, IRS2, JAK2, JAK3, KDM5A, KMT2A, KRAS, LATS2, MEN1, MGA, NCOR1, NKX2-1, NOTCH1, NOTCH3, PDPK1, PIK3C2G, PIK3C3, POLE, PPP6C, PTEN, PTPRD, RAD21, SMAD3, SPOP, SRSF2, STAT5B, SYK, TET1, TP53, TRAF2, TRAF7, TSC1, TSC2, YAP1, ZFHX3
Column: 41698_2025_1210_MOESM1_ESM.pdf-8-Symbol

Genes (63): AMER1, ANKRD11, ARID1A, ATM, ATRX, BCL6, BRAF, BRCA2, BRD4, CBL, CDC73, CDKN1A, CDKN1B, CDKN2C, CREBBP, DAXX, DDR2, EP300, ERBB3, ERG, ERRFI1, FAT1, FLT1, FUBP1, GNAS, HNF1A, IFNGR1, IKBKE, KDM5A, KDM6A, LATS2, MAP3K13, MAPK3, MCL1, MED12, MEF2B, MEN1, MYCL, MYOD1, NEGR1, NKX2-1, NOTCH3, NTRK3, PALB2, PIK3C2G, PIK3R3, PLCG2, PTCH1, PTEN, RBM10, SESN2, SH2B3, SMAD3, SMYD3, SRC, SUFU, TCF7L2, TENT5C, TP53, TSC1, TSC2, WT1, YAP1
Column: 41698_2025_1210_MOESM1_ESM.pdf-9-Symbol

Genes (61): ABL1, ALK, APC, ARID1B, ARID2, ATR, ATRX, BRAF, CHEK2, CUL3, DAXX, DNAJB1, DOT1L, EP300, ERBB3, ERBB4, FANCA, FAT1, FGFR3, GATA2, H3-3B, IRS1, JAK2, KMT2C, KRAS, LYN, MDC1, MED12, MEN1, MET, MLH1, MST1R, NCOR1, NF1, NOTCH1, NOTCH3, NSD1, NSD2, PAX5, PBRM1, PIK3C3, PMS2, PPM1D, PRDM1, PTCH1, PTP4A1, PTPRD, PTPRT, RASA1, RPTOR, RTEL1, SETD2, SOX17, STAT5A, SYK, TAP2, TERT, TP53, TSC2, WHR1, YES1
Column: 41698_2025_1210_MOESM1_ESM.pdf-10-Symbol

Genes (40): ARID1A, ATM, ATRX, BRAF, BRCA2, BRIP1, CREBBP, CSDE1, DAXX, E2F3, EP300, EPHB1, ERCC5, FAT1, GLI1, INPP4B, INPPL1, KEAP1, MDC1, MEN1, NOTCH3, NOTCH4, NRAS, PIK3CG, PREX2, PRKN, RB1, RBM10, RHEB, RPS6KB2, SETD2, SH2B3, SMAD4, SOX9, TERT, TP53, TSC1, TSC2, YAP1, ZFHX3
Column: 41698_2025_1210_MOESM1_ESM.pdf-11-Symbol

Genes (54): AKT2, ARID1A, ARID1B, ARID2, ASXL1, ASXL2, ATM, AURKB, BARD1, BCOR, BMPR1A, BRAF, BRCA1, BRCA2, CTCF, CTNNB1, CXCR4, DAXX, DIS3, E2F3, EIF1AX, FBXW7, FGFR2, FGFR4, HRAS, IFNGR1, IGF1R, IL10, INHBA, IRS1, IRS2, KDM5A, KLF4, KMT2C, KRAS, LATS2, MAP2K4, MAX, MEN1, MSH2, NOTCH1, NSD1, NTRK1, PTPRD, RAD50, RAD52, RB1, RNF43, SETD2, SMAD4, TP53, TSC1, TSC2, VHL
Column: 41698_2025_1210_MOESM1_ESM.pdf-12-Symbol

Genes (59): ABRAXAS1, ARID1A, ATM, AXIN1, BCOR, BMPR1A, CDH1, CIC, CREBBP, CSF1R, DAXX, EGFR, EPHA7, ERBB4, ERCC2, ERCC4, ERRFI1, FAT1, FGFR1, FLCN, FLT4, GLI1, IGF1R, JAK1, JAK3, KLF4, KMT2D, KRAS, LATS1, MED12, MEN1, MGA, MSH6, MTOR, MYC, NCOR1, NOTCH1, NOTCH2, PALB2, PGR, POLE, PPM1D, PRKD1, PTEN, PTP4A1, RAF1, RNF43, RUNX1, RXRA, SDHA, SETD2, SLX4, SMARCA4, SPOP, SUFU, TP53, TRAF7, TSC2, ZFHX3
Column: 41698_2025_1210_MOESM1_ESM.pdf-13-Symbol

Genes (40): APC, ARID1A, ARID1B, ATM, BCOR, BRCA1, CDKN2C, DAXX, DOT1L, ERBB3, ERCC3, FAT1, FBXW7, H3C2, HLA-B, IRS2, KMT2C, KMT2D, KRAS, MAX, MEN1, MET, MTOR, NTRK1, PDGFRB, PIK3C2G, PIK3R1, POLE, PTEN, RB1, RPS6KA4, RUNX1, SMAD4, SMYD3, SPOP, STK11, TET1, TP53, TSC2, VHL
Column: 41698_2025_1210_MOESM1_ESM.pdf-14-Symbol

Genes (66): ARAF, ARID5B, ATR, AURKB, CARD11, CDK12, CIC, CTNNB1, DAXX, DNMT1, DNMT3A, DOT1L, EGFR, EPHA3, EPHA7, EPHB1, ERBB2, ERBB3, ERBB4, FBXW7, FGFR4, FLT1, FYN, INPPL1, INSR, IRF4, IRS2, JAK3, KDM5A, KDM5C, KIT, KLF4, KMT2B, LATS2, MEN1, MET, MGA, MPL, MSH6, NKX2-1, NOTCH1, NSD2, NTRK2, PARP1, PIK3CA, PMS2, POLE, PPP2R1A, PREX2, PTPN11, RAD21, RARA, RET, RHEB, RPS6KA4, RRAS, RXRA, SETD2, STAG2, TERT, TET1, TP53, TP53BP1, TSC2, UPF1, ZFHX3
Column: 41698_2025_1210_MOESM1_ESM.pdf-15-Symbol

Genes (44): ABL1, APC, ARID1A, ASXL1, ATM, BMPR1A, CDK12, CREBBP, DAXX, EIF1AX, ERBB3, ERBB4, FAT1, FGFR1, GNA11, H3C2, HLA-A, INSR, KDM5C, KDR, KRAS, MAP3K13, MEN1, MGA, MSH2, MTOR, NOTCH1, NSD2, PBRM1, PRKD1, PTEN, PTPRT, RASA1, RB1, SETD2, SPOP, STAG2, TCF7L2, TET2, TP53, TP63, TRAF2, TSC1, VHL
Column: 41698_2025_1210_MOESM1_ESM.pdf-16-Symbol

Genes (5): ARID1A, DAXX, HRAS, MEN1, PTEN
Column: 41698_2025_1210_MOESM1_ESM.pdf-20-CDKN2B

Genes (8): AKT2, CDKN2A, CXCR4, E2F3, FGFR2, FGFR4, KMT2C, TSC2
Column: 41698_2025_1210_MOESM1_ESM.pdf-24-MEN1

Genes (9): AMER1, ATRX, CDKN2A, CDKN2B, DAXX, KDM5C, KDM6A, MEN1, TSC2
Column: 41698_2025_1210_MOESM1_ESM.pdf-26-MEN1

Genes (5): ATRX, BTK, MED12, STAG2, XIAP
Column: 41698_2025_1210_MOESM1_ESM.pdf-27-MED12

Genes (8): CASP8, DAXX, DICER1, DOT1L, H3C7, NOTCH4, REL, TSC2
Column: 41698_2025_1210_MOESM1_ESM.pdf-28-MAP2K4

Genes (50): ARID1A, ARID2, ARID5B, ATM, BARD1, BCL2L11, CASP8, CREBBP, CSF3R, DDR2, DICER1, EPHA3, ERRFI1, FLT1, FOXA1, FOXO1, FUBP1, IGF1R, IGF2, KDM5A, KDR, KLF4, KMT2C, KMT2D, MEN1, MET, MRE11, MTOR, MYCL, NFKBIA, NUP93, PAK1, PARP1, PGR, POLE, PRKN, RET, RPS6KA4, SDHD, SH2B3, SPEN, TENT5C, TET1, TNFRSF14, TP53, TP63, TRAF7, TSC2, WT1, ZFHX3
Column: 41698_2025_1210_MOESM1_ESM.pdf-29-Symbol

Genes (49): ALK, ANKRD11, ASXL2, AURKB, BRCA1, BRD4, CEBPA, CHEK2, EP300, EPHB1, ERBB2, FANCA, FAT1, FBXW7, FLT4, FOXL2, HOXB13, INPP4A, INPP4B, IRS1, JAK3, KDR, KIT, KMT2B, MALT1, MEF2B, MITF, MSH6, MST1R, NCOA3, NCOR1, PDGFRA, PDGFRB, PLCG2, PPM1D, PTPRS, RAF1, RHOA, RNF43, SETD2, SF3B1, SOX9, SRC, STAT5A, TCF3, TERT, TET2, TGFBR2, TP53
Column: 41698_2025_1210_MOESM1_ESM.pdf-30-Symbol

Genes (36): AGO2, ARID1B, ATRX, B2M, BCOR, BRD4, CARD11, CD274, CDKN2A, CDKN2B, DAXX, E2F3, ESR1, FYN, H3C2, JAK2, KNSTRN, MEN1, MET, MGA, NOTCH1, NOTCH4, PAX5, PDCD1LG2, PNRC1, PTPRD, RAD51, RICTOR, RPTOR, SETD2, SOX17, SPRED1, TP53, TP53BP1, TSC2, VEGFA
Column: 41698_2025_1210_MOESM1_ESM.pdf-31-Symbol

Paper: PMC12775397
